Paper: PMC3661535
Source: Rummagene, which extracts columns of genes from supplementary tables. Genes are given as human symbols even where the study used another organism, and not in the table's order.

Column: pone.0063670.s007.pdf-0-Unnamed_1
Caption: literature suggests that many metabolic enzymes carry out specific cellular functions during embryonic development (**Table S1**)  Previously reported tissue specific roles of metabolic enzymes – The genes shaded in green are the ones whose expression was investigated in this screen. ¥ - There is no report of in vivo investigation of the role of vertebrate Acsl4. However, the Drosophila homolog of the gene, Acsl, has been studied in vivo.(PDF)  Click here for additional data file
Genes (8): CHSY1 GAPDH IMPDH1 PKM SMPD3 TGM2 TH WWP2

Column: pone.0063670.s012.pdf-0-Unnamed_0
Caption: clones used as well as the full names of the genes are provided in **Table S6**  List of all the Chicken EST clones and full names of the genes used in this study. (PDF)  Click here for additional data file
Genes (5): AACS AADACL2 AADACL4 AARS1 AARSD1

Column: pone.0063670.s012.pdf-1-AASDHPPT
Genes (6): ABAT ABHD12 ABHD13 ABHD2 ABHD3 ABHD5

Column: pone.0063670.s012.pdf-2-ABHD6
Genes (6): ACAA1 ACACA ACAD10 ACAD11 ACAD8 ACAD9

Column: pone.0063670.s012.pdf-3-ACADL
Genes (6): ACADS ACAT2 ACE ACLY ACMSD ACOT11

Column: pone.0063670.s012.pdf-4-ACOT7
Genes (5): ACOT8 ACOT9 ACOX2 ACOX3 ACP1

Column: pone.0063670.s012.pdf-5-ACP6
Genes (6): ACSBG1 ACSF2 ACSL1 ACSL3 ACSL4 PXYLP1

Column: pone.0063670.s012.pdf-6-ACSM3
Genes (6): ACSM5 ACSS1 ACSS2 ACSS3 ACYP1 PM20D2

Column: pone.0063670.s012.pdf-7-ACYP2
Genes (5): ADA ADAD1 ADAM10 ADAM17 ADAM19

Column: pone.0063670.s012.pdf-8-ADAM20
Genes (6): ADAM23 ADAM9 ADAMTS1 ADAMTS17 ADAMTS19 ADAMTS3

Column: pone.0063670.s012.pdf-9-ADAMTS6
Genes (5): ADAMTS7 ADAMTS9 ADAR ADARB1 ADAT2

Column: pone.0063670.s012.pdf-10-ADCK1
Genes (6): ADCY2 ADCY5 ADCY7 ADCY8 ADH1B ADH5

Column: pone.0063670.s012.pdf-11-ADI1
Genes (6): ADK ADPGK ADPRHL1 ADPRS ADSL GRK3

Column: pone.0063670.s012.pdf-12-ADSS
Genes (6): ADSS1 AFF4 AFG3L2 AFMID AGA EOGT

Column: pone.0063670.s012.pdf-13-AGL
Genes (6): AGMAT AGPAT2 AGPAT3 AGPAT4 AGPAT5 GPAT4

Column: pone.0063670.s012.pdf-14-AGPS
Genes (6): AGT AGXT2 AHCY AHCYL1 AHSA1 ETNPPL

Column: pone.0063670.s012.pdf-15-AHSA2
Genes (6): AK2 AKAP1 AKAP10 AKAP12 AKAP13 AKAP7

Column: pone.0063670.s012.pdf-16-AKAP8L
Genes (5): AKAP9 AKR1A1 AKR1B10 AKR1D1 AKR7A2

Column: pone.0063670.s012.pdf-17-ALAS1
Genes (6): ALDH1A1 ALDH1A2 ALDH1A3 ALDH1L2 ALDH3A2 ALDH4A1

Column: pone.0063670.s012.pdf-18-ALDH5A1
Genes (6): ALDH6A1 ALDH7A1 ALDH9A1 ALDOB ALG1 ALG11

Column: pone.0063670.s012.pdf-19-ALG12
Genes (6): ALG3 ALG5 ALG6 ALG9 ALK ALOX5AP

Column: pone.0063670.s012.pdf-20-ALPK3
Genes (5): ALPL AMD1 AMDHD1 AMDHD2 AMY2A

Column: pone.0063670.s012.pdf-21-ANAPC1
Genes (6): ANAPC10 ANAPC13 ANAPC2 ANAPC4 ANAPC5 ANAPC7

Column: pone.0063670.s012.pdf-22-ANKRD43
Genes (6): AOC3 APAF1 ARFGAP1 ARFGAP2 ARFGAP3 KDM1A

Column: pone.0063670.s012.pdf-23-ARFIP2
Genes (6): ARHGAP1 ARHGAP10 ARHGAP11A ARHGAP12 ARHGAP17 ARHGAP18

Column: pone.0063670.s012.pdf-24-ARHGAP19
Genes (6): ARHGAP21 ARHGAP22 ARHGAP24 ARHGAP25 ARHGAP26 ARHGAP28

Column: pone.0063670.s012.pdf-25-ARHGAP29
Genes (6): ARHGAP5 ARHGAP8 ARSA ARSB ARSH ARSL

Column: pone.0063670.s012.pdf-26-ARSJ
Genes (6): ACER1 AS3MT ASAH1 ASL ASMTL ASNS

Column: pone.0063670.s012.pdf-27-ASNSD1
Genes (6): ASPH ASPHD2 ASRGL1 ATAD1 ATAD2 ATAD2B

Column: pone.0063670.s012.pdf-28-ATAD3A
Genes (6): ATE1 ATIC ATP10D ATP11A ATP11B PGGHG

Column: pone.0063670.s012.pdf-29-ATP11C
Genes (6): ATP13A1 ATP1A1 ATP1B1 ATP1B3 ATP1B4 ATP2A2

Column: pone.0063670.s012.pdf-30-ATP2B1
Genes (5): ATP2B2 ATP2B4 ATP2C1 ATP6AP1 ATP6V0A1

Column: pone.0063670.s012.pdf-31-ATP6V0A2
Genes (6): ATP6V0B ATP6V0D1 ATP6V0E1 ATP6V0E2 ATP6V1A ATP6V1B2

Column: pone.0063670.s012.pdf-32-ATP6V1C1
Genes (6): ATP6V1C2 ATP6V1D ATP6V1E1 ATP6V1G1 ATP7A ATP7B

Column: pone.0063670.s012.pdf-33-ATP8A1
Genes (6): ATP8A2 ATP9B ATXN2 AVEN LPCAT1 LPCAT2

Column: pone.0063670.s012.pdf-34-B3GALNT2
Genes (6): B3GALT2 B3GAT2 B3GLCT B3GNT2 B3GNT4 B3GNT5

Column: pone.0063670.s012.pdf-35-B3GNT7
Genes (6): B4GALNT4 B4GALT1 B4GALT4 B4GALT5 B4GALT6 QTGAL

Column: pone.0063670.s012.pdf-36-B4GALT7
Genes (6): BAAT BAP1 BCAT1 BCKDHB BCL2 BCO2

Column: pone.0063670.s012.pdf-37-BDH1
Genes (6): BDH2 BHMT BLK BLMH BLVRA BMP2K

Column: pone.0063670.s012.pdf-38-BMPR2
Genes (6): BPGM BPHL BRIP1 BTD BTK C1GALT1

Column: pone.0063670.s012.pdf-40-CA8
Genes (6): CACYBP CALM3 CAMK1G CAMK2A CAMK2G CAMKK2

Column: pone.0063670.s012.pdf-41-CANT1
Genes (6): CAP2 CARD10 CARD11 CARD9 CARS1 SHPK

Column: pone.0063670.s012.pdf-42-CASK
Genes (6): CASP2 CASP3 CASP6 CASP8 CASP9 CBR1

Column: pone.0063670.s012.pdf-43-CBR4
Genes (5): CCDC81 CDA KYAT1 KYAT3 YJU2

Column: pone.0063670.s012.pdf-44-CDADC1
Genes (5): CDAN1 CDC42BPB CDC42EP3 CDC42EP4 CDK13

Column: pone.0063670.s012.pdf-45-CDH13
Genes (6): CDK10 CDK8 CDK9 CDKL1 CDKL2 CDKN2B

Column: pone.0063670.s012.pdf-46-CDKN2B
Genes (6): CDKN3 CDO1 CDS2 CEL CEPT1 CERK

Column: pone.0063670.s012.pdf-47-CES1
Genes (6): CH25H CHD1 CHD1L CHD2 CHD7 CHDH

Column: pone.0063670.s012.pdf-48-CHID1
Genes (6): CHPT1 CHRNA5 CHST10 CHST15 CHST6 CHST9

Column: pone.0063670.s012.pdf-49-CILP
Genes (6): CINP CIT CKB CKS1B CKS2 CLASP1

Column: pone.0063670.s012.pdf-50-CLCN5
Genes (6): CLYBL CMAS CMPK1 CNDP1 CNDP2 CNKSR2

Column: pone.0063670.s012.pdf-51-CNP
Genes (5): COASY COMT COMTD1 COQ2 COQ3

Column: pone.0063670.s012.pdf-52-COQ5
Genes (6): COQ6 COX10 COX11 COX15 COX19 COX4I1

Column: pone.0063670.s012.pdf-53-COX6A1
Genes (6): COX6C COX7A2L COX7C CP CPA1 CPA2

Column: pone.0063670.s012.pdf-54-CPA5
Genes (6): CPA6 CPB1 CPD CPE CPM CPO

Column: pone.0063670.s012.pdf-55-CPOX
Genes (6): CPT2 CRIP2 CRLS1 CROT CRY1 CRY2

Column: pone.0063670.s012.pdf-56-CRYZ
Genes (5): CRYZL1 CSGALNACT1 CSGALNACT2 CSK CSNK1A1

Column: pone.0063670.s012.pdf-57-CSNK1D
Genes (6): CSNK1E CSNK1G1 CSNK2A1 CTBS CTH CTTN

Column: pone.0063670.s012.pdf-58-CYB5R
Genes (5): CYB5R4 DAGLB DARS1 DBT TKFC

Column: pone.0063670.s012.pdf-59-DCI
Genes (6): DCK DCTD DCXR DDAH1 DDC DDO

Column: pone.0063670.s012.pdf-60-DDOST
Genes (6): DDT DDX11 DEGS1 DGAT2 DGKB DGKD

Column: pone.0063670.s012.pdf-61-DGKQ
Genes (5): DGKQ DGKZ DHCR24 DHCR7 DHDDS

Column: pone.0063670.s012.pdf-62-DHFR
Genes (6): DHODH DHRS2 DHRS3 DHRS7 DHRS7B DHRS7C

Column: pone.0063670.s012.pdf-63-DHRSX
Genes (6): DHTKD1 DIMT1 DIO1 DIO2 DLD DNA2

Column: pone.0063670.s012.pdf-64-DNASE1L3
Genes (6): DNASE2B DNPEP DNTTIP1 DNTTIP2 DOHH DOLPP1

Column: pone.0063670.s012.pdf-65-DPAGT1
Genes (6): DPEP2 DPM1 DPP10 DPP4 DPP7 DPP9

Column: pone.0063670.s012.pdf-66-DPY19L1
Genes (6): DPYD DPYS DPYSL2 DPYSL3 DPYSL4 DSE

Column: pone.0063670.s012.pdf-67-DTD1
Genes (6): DUS1L DUS2 DUS3L DUS4L DUSP1 DUSP10

Column: pone.0063670.s012.pdf-68-DUSP13
Genes (5): DUSP14 DUSP16 DUSP19 DUSP26 DUSP28

Column: pone.0063670.s012.pdf-69-DUSP5
Genes (6): DUSP6 DUT DYRK2 DYRK3 ECHDC1 ECHDC2

Column: pone.0063670.s012.pdf-70-ECHDC3
Genes (6): EDEM1 EDEM2 EDEM3 EEPD1 EHHADH EHMT1

Column: pone.0063670.s012.pdf-71-EIF2AK1
Genes (6): CELA1 CELA2A EIF2AK2 EIF2AK3 EME1 ENDOG

Column: pone.0063670.s012.pdf-72-ENDOGL1
Genes (6): ENO2 ENOPH1 ENOX2 ENPEP ENPP1 ENPP2

Column: pone.0063670.s012.pdf-73-ENPP4
Genes (5): ENPP6 ENTPD1 ENTPD2 ENTPD4 ENTPD5

Column: pone.0063670.s012.pdf-74-ENTPD6
Genes (5): ENTPD8 EPHX1 EPHX2 EPRS1 ESF1

Column: pone.0063670.s012.pdf-75-ETFDH
Genes (6): EXD2 FA2H FAAH FADS1 FADS2 FAHD1

Column: pone.0063670.s012.pdf-76-FAHD2A
Genes (6): BRINP2 FARSB FASN FASTKD1 FASTKD5 FBP1

Column: pone.0063670.s012.pdf-77-FBXO18
Genes (6): FBXO30 FDFT1 FDPS FDX1 FDXR FECH

Column: pone.0063670.s012.pdf-79-FNTA
Genes (5): FOXRED1 FRAS1 FRK FSTL1 FTCD

Column: pone.0063670.s012.pdf-80-FUCA1
Genes (5): FCSK FUCA2 FUT8 POFUT3 POFUT4

Column: pone.0063670.s012.pdf-81-FUT8
Genes (6): FUT9 G3BP1 G3BP2 G6PC2 GAD1 GAK

Column: pone.0063670.s012.pdf-82-GAL3ST1
Genes (6): GALC GALE GALNS GALNT1 GALNT11 GALNT12

Column: pone.0063670.s012.pdf-83-Unnamed_0
Genes (7): GALNT13 GALNT14 GALNT18 GALNT2 GALNT3 GALNT7 GALNT9

Column: pone.0063670.s012.pdf-84-GALT
Genes (5): GANC GAPDH GAPVD1 GARNL3 RALGAPA1

Column: pone.0063670.s012.pdf-85-GART
Genes (6): GATC GATM GBA1 GBE1 GCAT GCH1

Column: pone.0063670.s012.pdf-86-GCLC
Genes (6): GCLM GCNT1 GCSH GDE1 GDPD1 GDPD2

Column: pone.0063670.s012.pdf-87-GDPD4
Genes (6): GFOD1 GFOD2 GFPT1 GGPS1 GGT1 GGT5

Column: pone.0063670.s012.pdf-88-GGT7
Genes (6): GIMAP1 GIMAP5 GK GKAP1 GLA GLDC

Column: pone.0063670.s012.pdf-89-GLRX2
Genes (6): COLGALT2 GLRX3 GLRX5 GLS GLT8D1 GLT8D2

Column: pone.0063670.s012.pdf-90-GLT8D4
Genes (5): GLUL GLYCTK GMDS GMPPB GMPS

Column: pone.0063670.s012.pdf-91-GNE
Genes (6): GNMT GNPAT GNPDA1 GNPNAT1 GNS GOT1

Column: pone.0063670.s012.pdf-92-GPD1
Genes (6): GPI GPT2 GPX4 GPX7 GRB2 GRHPR

Column: pone.0063670.s012.pdf-95-GSTZ1
Genes (6): GTF2E1 GUCA1B GUCY1B1 GUCY2C GUK1 H6PD

Column: pone.0063670.s012.pdf-96-HAAO
Genes (6): HACE1 HACL1 HADHA HADHB HAGH HAGHL

Column: pone.0063670.s012.pdf-97-HAL
Genes (6): HARS1 HAT1 HCK HDAC1 HDAC10 HDAC11

Column: pone.0063670.s012.pdf-98-HDAC2
Genes (5): HDAC3 HDAC4 HDAC7 HDAC8 PUDP

Column: pone.0063670.s012.pdf-99-HDHD2
Genes (6): HDHD3 HECW2 HELB HELLS HELZ HEXB

Column: pone.0063670.s012.pdf-100-HGD
Genes (6): HGF HGS HGSNAT HIBADH HIBCH HIPK1

Column: pone.0063670.s012.pdf-101-HIPK2
Genes (6): HIPK3 HK2 HLCS HMBS PPIP5K1 PPIP5K2

Column: pone.0063670.s012.pdf-102-HMGCL
Genes (6): HMGCLL1 HMGCR HMGCS1 HMOX1 HMOX2 HNMT

Column: pone.0063670.s012.pdf-103-HPD
Genes (6): HPDL HPGD HPRT1 HPSE HS2ST1 HS3ST1

Column: pone.0063670.s012.pdf-104-HS3ST3A1
Genes (6): HS6ST1 HS6ST2 HSD11B1 HSD17B10 HSD17B11 HSD17B12

Column: pone.0063670.s012.pdf-105-HSD17B13
Genes (6): HSD17B2 HSD17B4 HSD17B7 HSD3B1 HSD3B7 HSDL1

Column: pone.0063670.s012.pdf-106-HTRA3
Genes (6): CILK1 IAH1 IARS1 ICMT IDH1 IDH3A

Column: pone.0063670.s012.pdf-107-IDH3B
Genes (6): IDI1 IDUA IFIH1 ILK ILKAP IMPA1

Column: pone.0063670.s012.pdf-108-IMPA2
Genes (5): BPNT2 IMPA2 INPP4A INPP5A INPP5B

Column: pone.0063670.s012.pdf-109-INPP5D
Genes (6): INPP5E INPP5F IPMK IQGAP1 IQGAP2 IRAK2

Column: pone.0063670.s012.pdf-110-IRAK4
Genes (6): AEN ISG20L2 ITCH ITGA6 ITPA ITPK1

Column: pone.0063670.s012.pdf-111-IVD
Genes (6): JAK2 JAKMIP2 JAKMIP3 KALRN KARS1 KATNA1

Column: pone.0063670.s012.pdf-112-KAZALD1
Genes (6): KDR KEL KIF1A KRTCAP3 KSR1 KYNU

Column: pone.0063670.s012.pdf-113-LACTB
Genes (6): IL4I1 LACTB2 LANCL1 LAP3 LARGE1 LARS1

Column: pone.0063670.s012.pdf-114-LASS4
Genes (6): CERS5 LCAT LCMT1 LCMT2 LDHA LDHB

Column: pone.0063670.s012.pdf-115-LFNG
Genes (6): LIAS LIG3 LIG4 LIMK2 LIPA LIPG

Column: pone.0063670.s012.pdf-147-LOX
Genes (6): LOXL3 LPGAT1 LPL LRAT LRRN1 LSG1

Column: pone.0063670.s012.pdf-148-LSM10
Genes (5): LCLAT1 LSS LTA4H LTC4S PTGR1

Column: pone.0063670.s012.pdf-149-LYPLA3
Genes (5): LYPLAL1 MADD MAGOH MAGT1 NAA35

Column: pone.0063670.s012.pdf-150-MAN1A1
Genes (6): MAN1A2 MAN1B1 MAN1C1 MAN2A2 MAN2B2 MANBA

Column: pone.0063670.s012.pdf-151-MANEA
Genes (6): LAMTOR3 MAOA MAP2K1 MAP2K2 MAP3K1 MAP3K14

Column: pone.0063670.s012.pdf-152-MAP3K2
Genes (6): MAP3K3 MAP3K4 MAP3K5 MAP3K7 TAB2 TAB3

Column: pone.0063670.s012.pdf-153-MAP4K4
Genes (6): MAP4K5 MAPK11 MAPK14 MAPK8 MAPK8IP1 MAPK8IP3

Column: pone.0063670.s012.pdf-154-MAPKAP1
Genes (6): MAPKAPK3 MAPKAPK5 MARK1 MARK3 MASP1 MASTL

Column: pone.0063670.s012.pdf-155-MAT1A
Genes (6): LPCAT3 MAT2B MATK MCCC1 MCEE MDH1

Column: pone.0063670.s012.pdf-156-MERTK
Genes (6): EEF1AKMT2 METAP1 METAP2 METTL16 METTL2B METTL4

Column: pone.0063670.s012.pdf-157-METTL5
Genes (6): METTL6 METTL8 METTL9 MGAT3 MGAT4B TMT1A

Column: pone.0063670.s012.pdf-158-MGAT5
Genes (6): MGLL MGMT MGST1 MGST3 MKNK1 MLYCD

Column: pone.0063670.s012.pdf-159-MME
Genes (6): MMP16 MMP17 MMP2 MMP23B MMP24 MMP3

Column: pone.0063670.s012.pdf-160-MMP9
Genes (6): MOGAT2 MOXD1 MPHOSPH10 MPHOSPH6 MPHOSPH9 MTARC2

Column: pone.0063670.s012.pdf-161-MPI
Genes (6): MPO MPPE1 MPPED1 MPRIP MPST MSI2

Column: pone.0063670.s012.pdf-162-MSRA
Genes (6): MSRB3 MST1R MT3 MTHFD1 MTHFD1L MTHFR

Column: pone.0063670.s012.pdf-163-MTHFS
Genes (6): MMUT MTHFSD MTRR MUSK MVD MVK

Column: pone.0063670.s012.pdf-164-MYO3B
Genes (6): EEF1AKMT1 HEMK2 KAT6A KAT6B NADK NADSYN1

Column: pone.0063670.s012.pdf-165-NAGA
Genes (6): NAGLU NAGPA NANS NAPRT NARS1 NAT1

Column: pone.0063670.s012.pdf-166-NAT10
Genes (5): ASPNAT NAA30 NAA50 NAT9 NBR1

Column: pone.0063670.s012.pdf-167-NCF2
Genes (5): NDOR1 NDP NDST1 NDST2 NDST3

Column: pone.0063670.s012.pdf-168-NDUFA10
Genes (6): COXFA4 NDUFA11 NDUFA12 NDUFA5 NDUFA6 NDUFA7

Column: pone.0063670.s012.pdf-169-NDUFA9
Genes (6): NDUFAB1 NDUFAF1 NDUFB1 NDUFB10 NDUFB2 NDUFB4

Column: pone.0063670.s012.pdf-170-NDUFB6
Genes (6): NDUFB8 NDUFB9 NDUFC2 NDUFS3 NDUFS4 NDUFS5

Column: pone.0063670.s012.pdf-171-NDUFS6
Genes (6): NDUFS8 NDUFV1 NDUFV2 NDUFV3 NEK3 NEK4

Column: pone.0063670.s012.pdf-172-NEK9
Genes (6): NEU3 NGLY1 NIT2 NKAIN3 NKAIN4 NLK

Column: pone.0063670.s012.pdf-173-NLN
Genes (5): NMT1 NMT2 NOTUM NOX1 NOX5

Column: pone.0063670.s012.pdf-174-NOXA1
Genes (6): NPC1 NPC2 NPEPL1 NPEPPS NPL NPNT

Column: pone.0063670.s012.pdf-175-NQO2
Genes (6): NRDC NSDHL NSMAF NT5C1B NT5C2 NT5C3A

Column: pone.0063670.s012.pdf-176-NT5C3L
Genes (6): NT5C3B NT5DC1 NT5DC2 NT5E NTAN1 NTRK1

Column: pone.0063670.s012.pdf-177-NTRK2
Genes (6): NUAK1 NUCKS1 NUS1 OAT OAZ1 OAZ2

Column: pone.0063670.s012.pdf-178-ODC1
Genes (6): OGDHL OGFOD1 OGFRL1 OGG1 OGT OLA1

Column: pone.0063670.s012.pdf-179-OMA1
Genes (6): ORAI1 ORAI2 OSGEPL1 OVCH2 OXCT1 OXNAD1

Column: pone.0063670.s012.pdf-180-P4HA1
Genes (6): P4HA2 P4HA3 PAAF1 PACSIN2 PACSIN3 PAFAH1B1

Column: pone.0063670.s012.pdf-181-PAFAH1B2
Genes (6): PAFAH2 PAH PAICS PAK1 PAK2 PAK4

Column: pone.0063670.s012.pdf-182-PAK7
Genes (6): PAM PAN3 PANK1 PANK2 PAPSS2 PARG

Column: pone.0063670.s012.pdf-183-PARK7
Genes (6): PBK PCBD1 PCBD2 PCCA PCCB PCMT1

Column: pone.0063670.s012.pdf-184-PCMTD1
Genes (6): CDK17 PCMTD2 PCSK2 PCSK5 PCSK6 PCSK7

Column: pone.0063670.s012.pdf-185-PCYOX1
Genes (6): GATD1 PCYOX1L PDE10A PDE11A PDE1A PDE3B

Column: pone.0063670.s012.pdf-186-PDE4B
Genes (6): PDE5A PDE7B PDE8A PDE9A PDHA1 PDHB

Column: pone.0063670.s012.pdf-187-PDIA3
Genes (6): PDIA4 PDIA5 PDIA6 PDK3 PDSS2 PDXDC1

Column: pone.0063670.s012.pdf-188-PDXDC1
Genes (6): ECI2 PECR PEMT PEPD PFKFB3 PFKL

Column: pone.0063670.s012.pdf-189-PGAM1
Genes (5): PGAM5 PGD PGK1 PGM1 PGM2L1

Column: pone.0063670.s012.pdf-190-PGM3
Genes (6): PGM5 PGS1 PHACTR1 PHGDH PHKB PHKG1

Column: pone.0063670.s012.pdf-191-PHLPP
Genes (5): PHLPP2 PHOSPHO1 PHOSPHO2 PHPT1 PHYH

Column: pone.0063670.s012.pdf-192-PHYHD1
Genes (6): PHYHIPL PI4K2A PI4K2B PI4KA PIF1 PIK3AP1

Column: pone.0063670.s012.pdf-193-PIK3C2A
Genes (5): PIK3C2B PIK3C2G PIK3CD PIK3R1 PIK3R2

Column: pone.0063670.s012.pdf-194-PIK3R4
Genes (6): PIK3R4 PIK3R5 PIK3R6 PIN4 PINK1 PIP4K2A

Column: pone.0063670.s012.pdf-195-PIP5K1C
Genes (6): PISD PITRM1 PKD2 PKD2L2 PKHD1 PKM

Column: pone.0063670.s012.pdf-196-PKN2
Genes (6): PLA1A PLA2G12A PLA2G12B PLA2G1B PLA2G4A PLA2G6

Column: pone.0063670.s012.pdf-197-PLA2G7
Genes (6): PLA2R1 PLAA PLB1 PLCB1 PLCB4 PLCD1

Column: pone.0063670.s012.pdf-198-PLCH1
Genes (6): PLCH2 PLCL1 PLCL2 PLCXD1 PLD4 PLD6

Column: pone.0063670.s012.pdf-199-PLK1
Genes (6): PLK3 PLOD1 PLSCR1 PMM2 PMPCA PMS1

Column: pone.0063670.s012.pdf-200-PNLIP
Genes (6): PNPLA7 PNPLA8 PNPT1 POFUT1 POFUT2 POMP

Column: pone.0063670.s012.pdf-201-POMT1
Genes (6): PLPP3 POMT2 PON2 POP5 POR PPA1

Column: pone.0063670.s012.pdf-202-PPAPDC1B
Genes (6): PPAT PPCDC PPEF1 PPFIA1 PPFIA2 PPIB

Column: pone.0063670.s012.pdf-203-PPID
Genes (6): PPIE PPIH PPIL2 PPIL3 PPIL4 PPM1A

Column: pone.0063670.s012.pdf-204-PPM1B
Genes (6): PPM1D PPM1E PPM1F PPM1J PPM1K PPM1M

Column: pone.0063670.s012.pdf-205-PPP1CB
Genes (6): PPP1CC PPP1R10 PPP1R12B PPP1R13B PPP1R14C PPP1R14D

Column: pone.0063670.s012.pdf-206-PPP1R1C
Genes (6): PPP1R2 PPP1R7 PPP1R8 PPP2CB PPP2R2A PPP2R2C

Column: pone.0063670.s012.pdf-207-PPP2R2D
Genes (5): PPP2R3A PPP2R3B PPP2R5A PPP2R5C PTPA

Column: pone.0063670.s012.pdf-208-PPP2R5E
Genes (6): PPP3CA PPP3R1 PPP4R2 PPT1 PPTC7 PPWD1

Column: pone.0063670.s012.pdf-209-PRCP
Genes (6): PRDX1 PRDX3 PRDX4 PRDX6 PREP PREPL

Column: pone.0063670.s012.pdf-210-PRIM1
Genes (6): PRIM2 PRKAA1 PRKAA2 PRKAB1 PRKAG1 PRKAR1B

Column: pone.0063670.s012.pdf-211-PRKAR2A
Genes (6): PRKCB PRKCD PRKCE PRKCH PRKDC THAP12

Column: pone.0063670.s012.pdf-212-PRMT3
Genes (6): PLPBP PRMT7 PRMT8 PRNP PRPS1 PRPS2

Column: pone.0063670.s012.pdf-213-PRPSAP1
Genes (5): PRSS2 PRSS23 PRSS3 PRSS35 PSAT1

Column: pone.0063670.s012.pdf-214-PSEN1
Genes (6): PSMA1 PSMA2 PSMA7 PSMB2 PSMB3 PSMB4

Column: pone.0063670.s012.pdf-215-PSMD10
Genes (6): PSMD12 PSMD14 PSMD2 PSMD5 PSMD6 PSMD7

Column: pone.0063670.s012.pdf-216-PSME3
Genes (6): PSMF1 PSMG3 PSPH PSTK PSTPIP2 PTDSS1

Column: pone.0063670.s012.pdf-217-PTEN
Genes (5): PTER PTGDS PTGES PTGES2 PTK2

Column: pone.0063670.s012.pdf-218-PTK7
Genes (6): HACD1 HACD3 PTP4A1 PTP4A2 PTP4A3 PTPDC1

Column: pone.0063670.s012.pdf-219-PTPLB
Genes (6): PTPN11 PTPN12 PTPN13 PTPN14 PTPN2 PTPN21

Column: pone.0063670.s012.pdf-220-PTPN3
Genes (6): PTPN4 PTPN5 PTPN6 PTPN9 PTPRA PTPRB

Column: pone.0063670.s012.pdf-221-PTPRC
Genes (6): PTPRD PTPRF PTPRG PTPRJ PTPRN2 PTPRR

Column: pone.0063670.s012.pdf-222-PTPRS
Genes (6): PTPRU PTRH2 PTS PUS1 PUS7 PUS7L

Column: pone.0063670.s012.pdf-223-PUSL1
Genes (6): PXK PYCR2 PYGL QDPR QPCT QRSL1

Column: pone.0063670.s012.pdf-224-QSOX2
Genes (6): QTRT2 RAB3GAP1 RAB3GAP2 RABEP1 RABGAP1 RABGGTB

Column: pone.0063670.s012.pdf-236-RCJMB04_9i11
Genes (6): RCL1 RCN2 RDH12 RDH14 RECQL RETSAT

Column: pone.0063670.s012.pdf-237-REXO1
Genes (6): RFNG RFX2 RHPN2 RIC8B RIOK1 TRMT10C

Column: pone.0063670.s012.pdf-238-RIOK3
Genes (6): RIPK1 RIPK2 RIPK4 RNASEH1 RNASEL RNASET2

Column: pone.0063670.s012.pdf-239-RND3
Genes (6): MRM3 RNF41 RNGTT RNPEP ROCK1 ROR1

Column: pone.0063670.s012.pdf-240-RPE
Genes (6): RPIA RPP14 RPP38 RPP40 RPS6KA1 RPS6KA5

Column: pone.0063670.s012.pdf-241-RPS6KA6
Genes (6): DDI2 RPS6KL1 RPUSD4 RRM1 RRM2 RRM2B

Column: pone.0063670.s012.pdf-242-RTCD1
Genes (5): MSMO1 RTEL1 SAFB2 SAT1 SCAMP2

Column: pone.0063670.s012.pdf-243-SCAMP5
Genes (6): SCAPER SCCPDH SCD SCD5 SCLY SCP2

Column: pone.0063670.s012.pdf-244-SDHA
Genes (6): SDHD SDSL SELENOS SENP1 SENP2 SENP5

Column: pone.0063670.s012.pdf-245-SENP6
Genes (6): MSRB1 SELENOP SENP8 SEPHS1 SEPSECS SERHL2

Column: pone.0063670.s012.pdf-246-Unnamed_0
Genes (7): SERPINA1 SERPINA10 SERPINA5 SERPINB6 SERPINE2 SERPINF2 SERPINH1

Column: pone.0063670.s012.pdf-247-SERPINI1
Genes (6): PEAK1 SETD7 SGK3 SGMS1 SGPL1 SGSH

Column: pone.0063670.s012.pdf-248-SH3KBP1
Genes (6): SHMT1 SKAP2 SKP1 SKP2 SLC10A7 SLC12A7

Column: pone.0063670.s012.pdf-249-SLC13A2
Genes (6): SLC13A5 SLC15A1 SLC15A4 SLC16A1 SLC16A10 SLC16A12

Column: pone.0063670.s012.pdf-250-SLC16A2
Genes (6): SLC16A2 SLC16A4 SLC16A5 SLC16A6 SLC16A7 SLC17A5

Column: pone.0063670.s012.pdf-251-SLC18A3
Genes (5): SLC19A1 SLC1A1 SLC1A3 SLC22A1 SLC22A13

Column: pone.0063670.s012.pdf-252-SLC22A18
Genes (5): SLC22A23 SLC22A3 SLC23A2 SLC23A3 SLC24A5

Column: pone.0063670.s012.pdf-253-SLC24A6
Genes (5): SLC25A13 SLC25A25 SLC25A26 SLC25A28 SLC25A29

Column: pone.0063670.s012.pdf-254-SLC25A30
Genes (6): SLC25A32 SLC25A33 SLC25A36 SLC25A43 SLC25A46 SLC26A11

Column: pone.0063670.s012.pdf-255-SLC26A2
Genes (6): SLC26A6 SLC26A8 SLC27A1 SLC27A4 SLC27A6 SLC28A3

Column: pone.0063670.s012.pdf-256-SLC29A1
Genes (6): SLC29A1 SLC2A1 SLC2A10 SLC2A12 SLC2A5 SLC2A6

Column: pone.0063670.s012.pdf-257-SLC2A8
Genes (6): SLC30A1 SLC30A5 SLC30A6 SLC30A9 SLC31A1 SLC31A2

Column: pone.0063670.s012.pdf-258-SLC31A2
Genes (6): SLC33A1 SLC34A2 SLC35A1 SLC35A3 SLC35A5 SLC35B1

Column: pone.0063670.s012.pdf-259-SLC35B2
Genes (6): SLC35B3 SLC35B4 SLC35C1 SLC35D1 SLC35E1 SLC35H1

Column: pone.0063670.s012.pdf-260-SLC35E2
Genes (6): SLC35E3 SLC35F1 SLC35F5 SLC36A1 SLC37A2 SLC37A3

Column: pone.0063670.s012.pdf-261-SLC37A4
Genes (6): SLC38A2 SLC38A6 SLC38A7 SLC39A11 SLC39A12 SLC39A13

Column: pone.0063670.s012.pdf-262-SLC39A6
Genes (6): SLC39A9 SLC3A1 SLC40A1 SLC41A1 SLC43A2 SLC43A3

Column: pone.0063670.s012.pdf-263-SLC44A5
Genes (6): SLC45A1 SLC46A1 SLC46A3 SLC4A1 SLC4A1AP SLC4A4

Column: pone.0063670.s012.pdf-264-SLC4A7
Genes (6): SLC5A1 SLC5A9 SLC6A11 SLC6A13 SLC6A15 SLC6A19

Column: pone.0063670.s012.pdf-265-SLC6A4
Genes (6): SLC6A5 SLC6A6 SLC7A1 SLC7A10 SLC7A3 SLC7A4

Column: pone.0063670.s012.pdf-266-SLC7A5
Genes (6): NHERF1 NHERF2 SLC7A6OS SLC7A9 SLC9A1 SLC9A3

Column: pone.0063670.s012.pdf-267-SLC9A6
Genes (6): SLC9A7 SLC9A8 SLCO1B3 SLCO2A1 SLCO4A1 SLCO5A1

Column: pone.0063670.s012.pdf-268-SLK
Genes (6): PPP4R3B SMAD3 SMPD2 SMPD3 SMPD4 SMPDL3B

Column: pone.0063670.s012.pdf-269-SMS
Genes (5): SIK2 SMURF1 SMURF2 SOAT1 SOD1

Column: pone.0063670.s012.pdf-270-SOD3
Genes (6): SORD SPCS1 SPCS2 SPCS3 SPINK5 SPTLC3

Column: pone.0063670.s012.pdf-271-SQLE
Genes (6): SQOR SRD5A3 SRGAP1 SRGAP2 SRM TECRL

Column: pone.0063670.s012.pdf-272-SRPK1
Genes (6): ST3GAL1 ST3GAL3 ST3GAL6 ST6GAL1 ST6GALNAC2 ST6GALNAC3

Column: pone.0063670.s012.pdf-273-ST8SIA3
Genes (6): ST8SIA4 STAT3 STK10 STK17A STK17B STK25

Column: pone.0063670.s012.pdf-274-STK31
Genes (6): STRAP STT3A STYK1 SUCLA2 SUCLG1 SUCLG2

Column: pone.0063670.s012.pdf-275-SULF2
Genes (6): SULT1B1 SULT1C3 SULT1E1 SULT4A1 SULT6B1 SUMF2

Column: pone.0063670.s012.pdf-276-SYDE2
Genes (6): SYK SYNGR3 TALDO1 TAOK1 TAOK3 TAP2

Column: pone.0063670.s012.pdf-277-TARSL2
Genes (6): TASP1 TAT TATDN1 TCIRG1 TDG TDP1

Column: pone.0063670.s012.pdf-278-TDRD3
Genes (6): TEC TEK TERT TGDS TGFB3 TGFBR1

Column: pone.0063670.s012.pdf-279-TGM2
Genes (6): ACOT13 ERI1 TGM3 TGM4 TGS1 THG1L

Column: pone.0063670.s012.pdf-280-THNSL2
Genes (6): TIMP2 TIMP3 TKT TLK2 TMLHE TMPRSS2

Column: pone.0063670.s012.pdf-281-TMPRSS6
Genes (6): CNOT12 TMPRSS7 TNIK TOP1 TOP2A TOP2B

Column: pone.0063670.s012.pdf-282-TOP3A
Genes (6): TOP3B TOPBP1 TOPORS TPI1 TPK1 TPMT

Column: pone.0063670.s012.pdf-283-TPST1
Genes (6): TPST2 TPTE2 TRDMT1 TRIM24 TRIT1 TYW2

Column: pone.0063670.s012.pdf-284-TRMT5
Genes (5): TRNAU1AP TRPS1 TRUB1 TRUB2 TSEN54

Column: pone.0063670.s012.pdf-285-TSGA10
Genes (6): TST TTL TTLL1 TTLL11 TTLL12 TTLL4

Column: pone.0063670.s012.pdf-286-TTLL5
Genes (5): TMX3 TWSG1 TXK TXN TXN2

Column: pone.0063670.s012.pdf-287-TXNDC11
Genes (5): TMX2 TMX4 TXNDC12 TXNDC15 TXNDC16

Column: pone.0063670.s012.pdf-288-TXNDC17
Genes (6): ERP44 TXNDC5 TXNDC9 TXNL1 TXNL4A TXNL4B

Column: pone.0063670.s012.pdf-289-TXNL4B
Genes (6): TXNRD3 TYMS TYRO3 UAP1L1 UBE3A UBE3B

Column: pone.0063670.s012.pdf-290-UBE3C
Genes (6): UBIAD1 UBLCP1 UBR1 UBR3 UBR4 UCHL1

Column: pone.0063670.s012.pdf-291-UCHL3
Genes (6): UCHL5 UCK1 UCK2 UEVLD UGCG UGGT1

Column: pone.0063670.s012.pdf-292-UGDH
Genes (6): UGP2 UGT1A1 UGT2A3 UGT8 ULK4 UMPS

Column: pone.0063670.s012.pdf-293-UNG
Genes (6): UPB1 UPP2 UQCC1 UQCRB UQCRC1 UQCRC2

Column: pone.0063670.s012.pdf-294-UQCRFSL1
Genes (6): UQCRQ UROD UROS USP1 USP10 USP13

Column: pone.0063670.s012.pdf-295-USP14
Genes (6): USP16 USP18 USP2 USP20 USP22 USP24

Column: pone.0063670.s012.pdf-296-USP25
Genes (6): USP28 USP3 USP30 USP32 USP33 USP34

Column: pone.0063670.s012.pdf-297-USP37
Genes (6): USP38 USP4 USP42 USP45 USP47 USP48

Column: pone.0063670.s012.pdf-298-USP5
Genes (6): USP54 USP7 USP8 USP9X USPL1 UST

Column: pone.0063670.s012.pdf-299-UTP14A
Genes (6): UXS1 VKORC1L1 VPS29 VRK3 WASF3 WDR25

Column: pone.0063670.s012.pdf-300-WNK2
Genes (6): GPN1 WRNIP1 WWP1 WWP2 XDH XPNPEP1

Column: pone.0063670.s012.pdf-301-XPNPEP3
Genes (6): MAP3K19 XRN1 XRN2 XYLB YARS1 YWHAB

Column: pone.0063670.s012.pdf-302-YWHAE
Genes (6): MAP3K20 PTGR2 PTGR3 YWHAH YWHAQ ZDHHC16

Column: pone.0063670.s009.pdf-0-TABLE_S3a-Total_number_of_embryonic_structures_expressing_a_metabolism_related_gene
Caption: organs/embryonic structures and 156 genes were expressed in five or more different organs/embryonic structures (**Table S3b**)  Many metabolism related genes are expressed in a tissue-restricted manner but not in a tissue-exclusive manner. The number of different embryonic structures/organs a gene is expressed in (Table S3a). The total number of different patterns in which a gene is expressed (Table S3b, all different embryonic structures/organs combined).(PDF)  Click here for additional data file
Genes (33): ACAD9 AHSA1 ALDH1A2 ALDH4A1 ATP2A2 ATP6V0A1 B3GAT2 CDC42BPB COMT COXFA4 DHFR FGGY FRAS1 GGT5 GMPS HELLS HS6ST2 KDR LDHA NMT1 NUAK1 PGAM1 PMM2 PMPCA PRNP PTPN2 QPCT SLC26A8 SLC35E2B TAOK1 TPI1 WNK2 YWHAE

Column: pone.0063670.s009.pdf-1-G6PC2
Genes (39): ABHD12 ADSS2 ALDH1A3 ALDH6A1 ALDH9A1 ARSJ ATP2B1 B3GALT2 CBR4 CKB COQ2 CPM DAGLB DIO1 DPYSL3 ECI1 FASN FECH GAPDH GFOD2 GMPPB HAAO HSD17B2 INPP4A NKAIN4 OAZ2 PCCA PDIA3 PFKL PPP1R12B PSMD14 PTK2 PTPA SENP1 SENP2 SLC4A4 SULT1C3 TOP2B UQCC1

Column: pone.0063670.s009.pdf-2-REXO1
Genes (38): AASDHPPT ADAMTS7 AGPAT5 ARHGAP28 ATAD3A B3GNT7 BCAT1 BPGM CDKN2B CHDH CHST15 GALNT14 HS3ST3A1 LIPG MAN1A1 MOXD1 MUSK NDUFA12 NDUFS5 PAFAH2 PDIA4 PDK3 PLSCR1 PPP2R2C PRKAB1 PSMA2 PTGES2 PTK7 RCL1 RND3 SCP2 SLC19A1 SLC25A25 SLC35D1 SLC39A11 SLC44A5 SLC7A5 SQOR

Column: pone.0063670.s009.pdf-3-SLC41A1
Genes (34): ACOT13 ADH5 ALG3 ANAPC4 ARHGAP12 ASAH1 ATP6V0E1 ATP6V1A BDH1 CASK CCDC81 DIO3 FBP1 FMO4 GAL3ST1 GALNT1 GOT1 HADHA HDAC3 JAKMIP2 MAP2K1 PLOD1 POR PRCP PREPL PXK SLC16A6 ST6GAL1 STYK1 SULT1B1 TEK TXN2 USP13 UST

Column: pone.0063670.s009.pdf-4-TABLE_S3b-Total_number_of_different_expression_patterns_for_metabolism_related_genes
Genes (32): ABHD12 ADSS2 ALDH1A2 ALDH9A1 ANAPC4 ARHGAP28 ATP2B1 CDC42BPB COMT DHFR FGGY GFOD2 GGT5 GMPS HELLS HS6ST2 KDR LDHA NMT1 PGAM1 PMM2 PMPCA PTK2 PTPN2 QPCT SLC26A8 TAOK1 TOP2B TPI1 UQCC1 WNK2 YWHAE

Column: pone.0063670.s009.pdf-5-SNF1LK
Genes (32): ACAD9 ADAMTS7 AGPAT5 ALDH1A3 ARSJ ASAH1 ATP2A2 ATP6V0A1 B3GAT2 BDH1 CASK COQ2 DAGLB DIO1 FASN FRAS1 G6PC2 GALNT1 GMPPB HADHA INPP4A MAN1A1 NKAIN4 NUAK1 PFKL PLSCR1 POR PPP2R2C REXO1 RND3 SQOR SULT1C3

Column: pone.0063670.s010.pdf-0-Unnamed_1
Caption: expression for majority could not be detected while a few exhibited tissue specific expression (**Table S4**)  The house-keeping genes that exhibit tissue-specific expression are likely to have specialized functions. List of genes belonging to glycolysis/gluconeogenesis (Table S4a), TCA cycle (Table S4b) and fatty acid metabolism (Table S4c) pathways. The tissue in which these genes are expressed as well as the associated disease names are provided in adjacent columns.(PDF)  Click here for additional data file
Genes (11): ALDOB ALDOC FBP1 FBP2 GCK GPI HK1 HK2 HKDC1 PFKL PFKM

Column: pone.0063670.s010.pdf-1-TPI1
Genes (18): ADH1B ADH5 AKR1A1 ALDH2 ALDH3A2 DLAT DLD ENO1 ENO2 ENO3 GAPDH LDHA LDHB PDHA1 PDHB PGAM1 PGK1 PKM

Column: pone.0063670.s010.pdf-2-ALDH7A1
Genes (12): ACSS1 ACSS2 ADPGK ALDH1A3 ALDH3B1 ALDH9A1 BPGM GALM PCK1 PCK2 PGM1 PGM2

Column: pone.0063670.s010.pdf-3-Unnamed_1
Genes (18): ACLY ACO1 ACO2 DLAT DLD DLST FH IDH1 IDH2 IDH3A IDH3B MDH1 MDH2 OGDH OGDHL PCK1 PCK2 PDHA1

Column: pone.0063670.s010.pdf-5-Unnamed_1
Genes (23): ACAA1 ACAA2 ACADL ACADS ACADSB ACAT1 ACAT2 ACOX1 ACOX3 ACSBG1 ACSBG2 ACSL1 ACSL3 ACSL4 ACSL5 ACSL6 ADH1B ADH5 ALDH2 ALDH3A2 ALDH7A1 CPT1A CPT2

Column: pone.0063670.s010.pdf-6-ECHS1
Genes (6): ECI1 ECI2 EHHADH HADH HADHA HADHB
